Paper: PMC4149590
Source: Rummagene, which extracts columns of genes from supplementary tables. Genes are given as human symbols even where the study used another organism, and not in the table's order.

Column: v1.xml-Table_1-10_Most_Induced_Genes
Genes (9): C2CD4A, DKK1, DKK3, EBI3, F2RL2, FAIM2, IL1B, MMP1, NT5E

Column: v1.xml-Table_1-Unnamed_2
Genes (7): ADGRA1, CAMSAP3, CHP2, CHST1, GNG7, MATK, PADI2

Column: v1.xml-Table_2-Gene
Genes (18): ADM, BCL11B, CD44, CDKN1A, CRYAB, DKK1, EHD3, EPHB3, IER3, NKX2-2, NR0B1, NT5E, PGF, PHLDA1, PPP1R1A, PTX3, RUNX3, TGFBR2
